Gene lists read by software from the paper's tables and supplementary files (Rummagene). Names were converted to human gene symbols, whatever the organism studied; row order is not kept.

Genes (1113): MRPL20, AHDC1, BTF3L4, SCN3A, SLC25A21, ELF3, MTCL2, FAU, CNTROB, PEG10, RANGRF, TUBA1B, MPDU1, PRMT1, PEX14, CTPS1, AGPAT1, CBX3, TMEM223, FBL, ZBTB7B, PHC2, SCAMP3, CEP41, MCM2, PIDD1, ZBTB22, ISL1, BTBD3, PCMTD2, CASD1, PRCC, WHR1, NOL3, CLDN3, BKGD, CDC42SE1, DBP, HOXD11, KBTBD4, NDUFS3, S100A2, COG1, CTC1, CERKL, U2AF2, RPS5, PTGES3, ANAPC16, GPR137, HMGN4, TRAF7, DHX16, H4C8, GATAD2B, RPL26, GPRC5C, VPS51, MEPCE, SCOC, GCDH, HOXC4, ESPN, HPCA, CCNL2, DDC, RPS6KB1, STX5, AP2S1, TEDC2, SUPT5H, RPL13A, TSPAN4, PDE4DIP, MTA1, TARDBP, ELP5, TUBB2A, NEUROD1, BPHL, MGLL, CFL2, MTX1, WASF2, MTAP, RPS24, PPP1R18, COPS6, UBXN1, SEZ6L2, RTN4, PPCS, E2F2, HOOK2, JAM3, ENO3, BLOC1S1, HSF4, TMEM120B, RUSC1, MRPL24, CXCR4, HOXB5, ARL6IP4, ZNF524, NR0B2, TFIP11, CRIP2, VARS1, SYT7, E2F4, RNF181, NAB2, MED17, ECI1, CS, NAV2, BORCS5, DHX8, ATP6V0C, PTPN6, TRMT5, HNRNPUL2, FBRS, NKX2-1, ZNRF2, GPX4, TRIR, GLCE, SENP3, HOXD9, CYTH2, CLIC1, UBE2Q1, FOXG1, UBC, ZBTB12, MTA2, NUMA1, TBC1D24, SPHK2, MAML3, NR2F2, CHD3, SPEG, CIRBP, GRP, CHD4, ARHGEF39, TBL1XR1, SARS2, KCNB2, SDF2, METTL25B, FLOT2, TRA2A, EML3, EFNB3, ATG101, MTRFR, PRMT2IP, USP47, R3HDM4, CYC1, PNPLA2, NELFB, MTHFD2L, H2BC9, FARSA, SCAF1, CRACDL, PBX2, STUB1, KHDC4, NKAIN2, RAD23A, MATR3, PTMS, FXR2, ZFHX3, NUDC, WDR90, NAA38, UCKL1, H2AX, RIPPLY3, CDK2AP1, STIP1, PUM3, IMP4, ISG20L2, MDM2, KLF13, DVL2, TMEM219, SMARCD2, LASP1, CDKN2C, GANAB, ZBTB18, KIF22, E2F3, ZNF512B, NAIF1, DDX39B, ANKRD18A, INO80E, DNAJB2, CPT1C, RPS2, TFF3, COX8A, PHB2, DHRS13, TBL3, VRK3, H2AC25, HOXA7, MSI2, NOP53, BMF, ZMYND8, CREB3L4, CPNE1, RASD1, B4GALT3, MCF2L, SPAG7, SEC61A1, C2CD2L, GRWD1, FOXJ3, KDM6B, ATF6B, HOXB9, ISOC2, ST18, ARHGEF2, HSPA8, GSTZ1, PNPO, DUSP16, NAT14, FIZ1, CUEDC1, MRPL49, BCOR, TNRC18, SGCE, FTSJ3, C1RL, VAV2, TM7SF2, RPLP2, PPP1R3E, MEF2D, ANAPC2, COPS7A, ZNF77, SYNGAP1, THBS3, DOC2A, FASTKD5, E2F1, SREBF1, FLAD1, CISD3, CDK5RAP1, COPZ1, S100PBP, YPEL3, JTB, ITGA7, PAK4, HOXA5, DENND4B, RANBP3, STX10, LRRC14, TUBA1C, MLST8, NUDT22, NEDD4L, BOLA1, RASSF6, RNF5, PDPK1, CUTA, HOXC11, SOX2, ITPA, NAPA, KLHL29, ABHD16A, C1orf159, WDR6, CCDC107, SCAND1, MDGA1, TLCD1, NFIA, TOX, PRR15L, PRR14, TSEN34, EMG1, TXNDC12, RIMKLA, MYT1, PUSL1, MIPOL1, TPRN, ANKRD13D, SLC35B2, ZNF706, NAGLU, CRTC2, ALDOA, MLLT11, KIFC1, ZNF747, HMX2, MUC1, YBX1, BLTP2, TRMT112, DDIT3, GAPDH, CD151, SYNGR4, GPAA1, R3HDM2, TBC1D10B, FRMD8, GMPPA, DLG4, ATF5, TRAF4, HOXA10, GANC, CRIP1, CEACAM6, TNFRSF25, SYT4, FTL, SNX11, DCP2, AMDHD2, TP53, PCMTD1, SLC38A6, TP53I11, SP6, PIGP, POLR2A, CEP295, BAZ2A, BAG6, ZBTB7C, GPS2, RECQL4, GPR19, PPP1R10, SETD1B, AGRN, MSMP, CENPB, RNF11, MEST, C12orf57, IGFBPL1, GADD45G, TMEM259, TUBD1, CHD2, RNASEH2A, DHX37, VEZF1, KRT8, ZC3H7A, TRIO, TAF6L, HM13, CHMP2A, FAM89B, CPTP, MAF1, CEACAM5, METTL23, ALDH1B1, TNPO2, H4C11, PLCD3, ENO2, VPS28, GABARAP, PRDX5, SOX13, NUAK2, DPM2, TUT1, ZMAT5, CCDC40, BUB3, FADS2, MTURN, ZNF608, PNKP, GGCX, TOX3, RBM12, PSMG4, CDKN2A, CTTN, SAC3D1, STX1A, SSBP3, PTPMT1, GBA1, COASY, PLEKHG2, BICRA, TMEM160, CDKN1B, SLC39A11, SMUG1, EHMT2, ATPSCKMT, JMJD8, ATN1, ABHD11, ZNF48, EIF4A1, EPOP, EFTUD2, IRF2BP2, TNFSF13, LZTS2, HMBS, TLCD3B, DDIT4, ENTREP3, SOX9, TMEM181, LENG8, TTYH2, DHX9, PROX1, KMT2D, TMEM250, BCL7A, GLRX5, RPS11, P4HTM, GPR162, HOXB6, POU2F3, IQCE, PAF1, SLC27A5, SLC3A2, NDUFA11, WDR46, PTOV1, MED25, EFNA4, PIK3R3, UBE2QL1, ANKRD40, S100A4, SLC39A1, LIX1L, LTBR, BACC1, GSE1, HSPBP1, PBXIP1, IRF3, MAN2B1, B3GAT3, PRDX2, NRXN1, NUP107, IKZF5, KRT18, RERE, TUBB2B, RING1, RPS16, ZNF3, TLCD5, PSAP, REV3L, RAB34, HOXD8, LRRC61, POLR2E, EHBP1L1, APH1A, CLDN7, CELF1, HINT2, LFNG, NABP2, GTF3C5, FAAP100, ZNF768, HNRNPA3, KCNQ4, LTBP3, RGS13, MRPS23, DNAJC4, SSH3, KRT80, MEN1, ETS2, SLC33A2, LRP5, PLEKHG5, TAF6, CPSF1, LURAP1L, NAA20, MCM7, PGP, OGFOD2, BSCL2, CSKMT, KLHDC10, MATCAP1, ANAPC15, NHLH1, PTPN18, DXO, NFKBIL1, LMNA, ZNRD2, ARAP1, ATAT1, RNASEK, HDGF, ZBTB4, C8orf82, FAT3, REEP5, SCGN, RAPGEF5, SCMH1, NRM, ZNF775, DSN1, BCL2L2, SYVN1, MED29, ID1, RAB11A, NUCLEOLIN, LY6G5B, TSPAN9, HOXC9, NCAPD3, RPL38, CBX8, COX20, HCN3, RPS15, ARL4D, YARS1, TEAD1, TAF1D, ANKRD65, HPS4, CAMTA2, KRT7, KRTCAP2, NFIX, KCTD2, SRRD, SLC35B3, NUDT14, BRSK1, MRPS12, PPP1R14B, MED31, ARRDC3, DDRGK1, HOXB4, RAB36, ING4, PTBP1, EDN2, DAZAP1, MSRB1, CYB5R1, ZNF581, NCAPD2, EXOSC4, TUBB, SLC25A22, COXFA4L2, DNPEP, TPM3, SOX4, ESYT1, TMEM179B, PHF12, SAMD4B, EID2B, RXRB, SAE1, CCNF, DARS1, TUBA4A, ATP6V1G2, ECH1, MFSD11, EIF5A, TIMELESS, MXD1, HNRNPA1, PHF23, CRABP2, DALRD3, THTPA, ATF7IP, MYC, TTC3, BCL2L1, RPL28, TPX2, ANP32A, PA2G4, PLCB3, ATXN7L3, ZNF710, PPP1R17, MAT2A, CSNK1G3, FKBP2, EFHD2, H4C3, UFC1, IGSF8, GEMIN7, NFE2L2, ABR, KIF1C, IDH2, PIP4K2B, ATP5F1B, RASD2, RNF167, HNRNPU, RGS16, VLDLR, FOXA1, HSPA1A, DPAGT1, ACIN1, KCNA1, CHORDC1, PLA2G4A, CHD7, LMO3, TOMM20, CD2BP2, TUBA1A, GRAMD1B, PTRH2, SHARPIN, RHOT2, SP2, ZFPL1, SLC37A1, TMEM258, TFAP2A, NEURL4, FOXA2, CMIP, SIK1, BAHCC1, CLK2, HMX3, VPS52, ZSCAN31, PDE6D, HOXB2, LRTOMT, CCDC167, CALM1, BCAT2, ACTG1, STK16, JUNB, LAMTOR1, ZIC2, REXO1, KDELR1, TRIM46, CXXC5, DHPS, IER2, H4C5, RBM39, INPPL1, CCT5, SECISBP2, SPSB2, TPI1, HOXD10, PRPF6, TAMALIN, ABLIM2, ADIPOR1, NEMP1, CHD6, HEXIM1, SMARCC2, GFER, TMUB2, CIART, BCL2L2-PABPN1, CORO2B, CKS1B, MZF1, LSM2, DIDO1, RPL23A, SEC14L1, HOXB7, DNAJB12, GID8, SCNN1A, OGFR, PCBP1, BRAT1, MVP, CPT1A, PPP1R37, JUN, P3H1, SMAD9, FEN1, AKT1S1, UBE2S, SSNA1, BAZ1B, ZNF598, CLTC, ZNF532, SCRN2, MRPS21, VAMP2, TTC9C, HOXB8, TRAF3IP2, TAPBP, ASH1L, NDUFAF3, ADAR, DLL3, CABP7, MRPS18B, CTNNA1, STARD10, SHMT2, OTUB1, ID3, SCYL1, H2BC5, CHN2, ACAP3, CDCA3, NR4A1, HNRNPF, DBH, UBTF, DNASE2, WDR83OS, GPANK1, SH3BP4, SPEN, SAFB, NCOR2, HOXA3, H1-2, CBFA2T2, ELMO3, TMEM107, SLC36A4, TRIM28, NACC1, MYL6B, ASCC1, SLC39A7, PSMD9, CDC25B, SNRPE, PPP1R12C, ESRRA, MRGBP, CDKAL1, FAM174B, ZNF473, PPP1R35, GBA2, KPTN, TRAPPC1, SAFB2, PPP1R16A, UCP2, C2orf68, SLC39A4, EEIG1, TRMT1, PIK3C2B, CLSTN1, GET3, TRIM2, PCGF2, MCM5, FAM174C, GGCT, BCL2L12, POMT2, UBE2M, MAZ, MICAL2, SAXO6, ALKAL1, BTG2, RAB13, LRATD2, KCTD13, HNRNPA2B1, TUBB4B, COL9A3, LMBR1L, ZIC5, INTS5, P3H3, PEX5L, HNRNPL, ORAI1, IRAG2, CNKSR3, DDX55, BCAR1, EFNA3, KMT2E, SLC29A4, PSMB3, CPVL, CLDN4, TMEM145, MLLT10, MYL6, NDUFB10, PPP4C, BAD, SUPT6H, RGL2, TEDC1, ACADSB, PSMC5, GFI1B, LRRC23, PMVK, MBIP, TPD52, CDC42BPG, UQCR10, PSMB5, MIDN, HOXC6, ELAVL4, SEC11C, CA11, FNDC5, PDE1C, UQCRHL, NOL4, NUP62, MEGF8, BRD2, IRF2BPL, CIC, INTS11, ENO1, FOXO6, CDCA5, C14orf93, PPIH, RAB3B, TONSL, MUS81, PRRC2A, PHF1, COLGALT2, MPHOSPH9, RPS9, ZBTB45, SLC25A25, NECAB3, INSM1, DENND4A, PPOX, ZNF580, FDPS, BCL2, TBC1D16, HSP90AB1, NFKBIE, MLLT6, RPS27, AP5S1, ILF2, TMEM161B, PAGR1, NEU1, PITPNM2, NXPH4, H2AC6, CDK5RAP3, CFL1, CTDNEP1, RFX2, TMPO, ASPHD1, USP5, AZGP1, KIF19, CAPN1, FAM163B, RTBDN, MLX, PTMA, TXNIP, ANXA1, WRAP53, RNF187, KMT5C, NIBAN2, USP39, SRSF1, ID2, CCDC106, CNPY4, ANKRD17, MDC1, CBX5, PPP6R3, YY1, MDM4, SMYD2, MLF2, VEGFB, SUSD6, VMA22, ASXL3, RNF41, MYT1L, EYA2, PTGR3, TBC1D17, ANO6, SIX4, BRICD5, CSNK2B, FKBPL, POLR3GL, VMP1, PFDN6, ABT1, COPS7B, FAF1, JMJD6, SAMD10, INHBE, MBOAT7, ZNHIT2, NCSTN, EPN1, GABPB2, ACADVL, TCF12, S100A6, RCAN1, ATOH8, RGL1, WDR83, PPT2, H2BC12, SLC25A11, ADAM15, IGF2BP3, ASCL2, YWHAZ, FRG1, UQCC3, POLR2L, ZNF217, CASZ1, TIGD3, C1orf50, HOXC10, S100A13, CRNKL1, BCR, SIRT2, TMEM87A, GADD45GIP1, GSK3A, PER1, SIX1, MGST2, MAVS, AP2A1, NAV1, NFIB, CMBL, JAG2, HAX1, RAB26, CKS2, ASCL1, SOX1, FUT1, ACTN4, LZTS3, RPL23, HOXB3, ID4, TENM4, ATG16L2, CEP250, LONP1, RGP1, NFKBIB, ZNF184, GRIK3, WDR74, HIRIP3, PIH1D1, PYGO2, PFAS, DAXX, CALR, ZC3H4, XKR7, BTG1, TGOLN2, HSPA1B, PDRG1, DCAKD, ARID1A, TARBP1, HOXA9, MBD6, TLE5, DYRK1B, MRPL51, REPIN1, GTSE1, SFXN3, EXOSC8, RPS18, CHTOP, COPA, NRDC, AP4M1, SRSF2, RPL41, KLF16, TOB1, ALG5, HSD17B8, RPL18, H2BC11, MAST1, LIPE, POU2AF2, PANK2, PFN1, DEDD2, DLGAP4, SNRPG, ATP5F1D, FTH1, PSMC3IP, NFE2L3, IGFBP5, FUZ, NCOA3, ZMIZ1, TRPT1, SH2D2A, SHC1, CYB5D1, RAI1, RPS26, FADS1, MRPL43, VWA1, ERF, LUC7L3, USP21, AURKB, SLC29A1, SLC7A11, ISLR2, CD63
Column: mmc2.xlsx-2_all_SE-assoc_genes_with_expr-Gene_Symbol; mmc2.xlsx-6_all_SE-assoc_genes_w_DepMap-Unnamed_3; mmc2.xlsx-6_all_SE-assoc_genes_w_DepMap-Unnamed_11; mmc2.xlsx-6_all_SE-assoc_genes_w_DepMap-Unnamed_40
Caption: SCLC-P/Y (N = 5) (Figure 1A) with H3K27ac chromatin immunoprecipitation followed by sequencing (ChIP-seq) (**Table S1**)  Table S1. Super-enhancers and super-enhancers associated genes and SE associated genes in SCLC, related to Figure 2D

Genes (791): VAMP2, SLC25A25, RNASEK, WDR83, P4HTM, DENND4A, CHTOP, RIMKLA, ZNF706, AP2S1, TARBP1, CBFA2T2, RTBDN, ZBTB45, DNAJC4, TUBB2A, KDELR1, MUS81, GABARAP, RPS6KB1, LMBR1L, CUEDC1, IRF2BPL, KIF19, HNRNPL, CPT1C, PFDN6, NOL4, AHDC1, GET3, FOXG1, CXCR4, SAC3D1, INHBE, GRP, FDPS, DPM2, FAM89B, TUBD1, ABHD16A, C1RL, MAT2A, FADS1, SAXO6, IGF2BP3, NACC1, KMT5C, NELFB, PPCS, ABT1, PROX1, FAM163B, CSNK2B, PHB2, SENP3, TRMT1, PPP1R10, TRIM28, NUDT14, SIRT2, RGS16, JUNB, FASTKD5, FOXA2, RUSC1, PRDX5, FOXO6, H4C8, PPP1R12C, MBD6, BCOR, SLC37A1, PNPLA2, LIX1L, FLOT2, HNRNPUL2, PCBP1, BLTP2, MZF1, DAZAP1, LRTOMT, PSMD9, MED25, TUBB, INSM1, TLE5, GSK3A, GADD45G, DEDD2, SAFB2, ZNF77, CDK5RAP1, DVL2, ATPSCKMT, LAMTOR1, WHR1, ABHD11, TM7SF2, MRPS23, CPNE1, TIGD3, LTBR, ASXL3, BMF, GPR137, DDRGK1, NABP2, MPHOSPH9, RPS26, MAST1, NAA20, TAF1D, YWHAZ, MTRFR, PA2G4, CKS1B, R3HDM4, LTBP3, SYNGAP1, KIFC1, ZNF768, TTC9C, IGFBP5, NR0B2, FKBP2, DDIT4, SRSF1, E2F1, NFKBIL1, RAB34, SLC36A4, DBH, VEZF1, DBP, SLC3A2, TUBA1B, GRIK3, ATF6B, TMEM181, PIH1D1, CUTA, PDRG1, MYL6, AP2A1, CHD6, PFAS, NRXN1, TMEM250, STARD10, NECAB3, RPS16, MED17, METTL25B, TPD52, ELF3, COXFA4L2, BRAT1, VARS1, POMT2, DLG4, FAM174B, GCDH, BRD2, KRT80, OTUB1, CDK5RAP3, CEACAM5, RAB26, ABLIM2, TXNIP, ZBTB12, ZC3H7A, GEMIN7, TTC3, TRIR, RPL18, NUDT22, PAK4, MGST2, SIX4, TPX2, RPS5, CBX5, CHD4, WDR74, CEACAM6, FOXA1, MAZ, MTA1, PTBP1, RNF41, GPR19, PEX5L, DAXX, THBS3, VAV2, DUSP16, SOX2, MPDU1, HOXB8, PLEKHG2, FADS2, RPL38, RGL2, PDE6D, BAHCC1, MTHFD2L, CLTC, S100A6, ISG20L2, CNTROB, ZNHIT2, H2AC25, RBM12, BCL2L12, XKR7, ATP6V1G2, RFX2, SOX13, INPPL1, GBA2, SPEN, IRF2BP2, TEAD1, DDX39B, CCDC106, CD63, CNPY4, HSPA1B, PBXIP1, CBX3, KCNB2, PAF1, SUPT6H, H2BC12, BAZ2A, HOXB6, RASSF6, SMAD9, RPS11, PRDX2, KIF22, SRRD, MFSD11, NCAPD2, CFL1, SLC7A11, MRPL49, HSPA1A, CLIC1, RGP1, ACADVL, TRAPPC1, POLR3GL, LENG8, UBE2M, PITPNM2, MEPCE, ATG101, NAT14, BCR, CDKN2A, CDKN1B, AP4M1, ZIC5, CHD2, ZMYND8, PSAP, HCN3, TEDC1, HSD17B8, PANK2, CDC42BPG, SCAND1, NFIX, MBIP, SARS2, MEGF8, FOXJ3, SAMD4B, ADAR, UQCC3, GPS2, ZNF524, ASCL1, CLDN7, KCTD13, NUAK2, BCL2L1, TMEM107, EHMT2, KLHDC10, TMPO, LSM2, PTRH2, SAFB, ID2, ACTN4, TSPAN4, NFKBIB, PYGO2, NCOR2, COG1, NR4A1, MTA2, RPL23A, ZNF580, ID1, RPS15, HNRNPA3, SDF2, FAM174C, H1-2, ANKRD17, MYL6B, TMEM223, BTF3L4, EIF5A, SCOC, HOXD8, SREBF1, PNKP, ENTREP3, MTURN, TIMELESS, PPP1R14B, FUZ, PCGF2, DALRD3, MED29, AGPAT1, ZBTB4, MLLT10, ZNRD2, ITPA, TBC1D16, TBC1D10B, RPL23, POLR2A, SHMT2, CAPN1, SLC39A7, ISL1, GLRX5, CEP250, H2BC9, ETS2, MTAP, TCF12, TRA2A, DDIT3, RIPPLY3, FAU, PHF23, FBRS, SLC38A6, TUBA1A, JTB, KDM6B, PTMA, NUMA1, SNRPE, TOX3, ZNF184, NKAIN2, AP5S1, P3H1, BORCS5, CRIP1, HOXA7, RAI1, SUPT5H, CEP41, PCMTD2, MRPL24, PPP1R37, RPS2, ZC3H4, RNF11, BSCL2, C1orf50, RPL13A, CKS2, ANAPC16, UBXN1, SLC25A22, TMEM259, WDR83OS, TPM3, COX8A, NEURL4, CASZ1, MAML3, CCDC167, MRPL51, ESRRA, SSNA1, PRRC2A, MSRB1, PPP4C, LMNA, DHX16, TRAF3IP2, TP53, RPLP2, NUDC, ECH1, CDC25B, P3H3, CBX8, PMVK, DHRS13, FLAD1, TRMT5, TOX, R3HDM2, WDR6, ATP5F1B, DYRK1B, IRF3, ZNF747, CCDC40, RAB11A, IQCE, CISD3, KRT7, CD151, PIGP, RASD1, TFF3, ARL6IP4, ZBTB7B, EIF4A1, PHC2, ATP6V0C, ATF5, ZBTB7C, PDE4DIP, TOMM20, TMEM258, REPIN1, HOXB3, SLC27A5, TMEM179B, HOXB2, CYB5D1, GPANK1, RNF187, CHD7, FAF1, MSMP, FUT1, TLCD3B, WDR46, KMT2E, RPL28, KLHL29, RERE, MLLT6, RBM39, VMP1, UBE2Q1, RPL26, AMDHD2, TUT1, HNRNPA2B1, BAG6, ACTG1, HOXB5, RAD23A, ARHGEF39, JAG2, KMT2D, MXD1, SCAF1, LASP1, BAD, TFIP11, RNF5, WRAP53, NDUFA11, PIP4K2B, POLR2E, YBX1, BCL7A, PTPN6, SCAMP3, NUP107, CMIP, PTGES3, CYB5R1, ZFHX3, SLC25A21, CRACDL, C12orf57, ID4, BCL2, BACC1, B3GAT3, MEST, CRNKL1, SMARCC2, BTG2, GSTZ1, ATG16L2, RNASEH2A, ENO1, HAX1, CLDN3, PIK3R3, LMO3, SNRPG, NRDC, PPP1R18, ESYT1, ATN1, PEG10, HPS4, RAB36, SGCE, KRT18, FIZ1, GADD45GIP1, CTDNEP1, TNRC18, LFNG, FAAP100, GAPDH, AKT1S1, EPOP, TRMT112, EID2B, ELAVL4, H4C11, PHF1, NFE2L2, MEN1, H4C3, STX10, CLDN4, KHDC4, PCMTD1, CRIP2, MRPS12, H2BC11, ZFPL1, SAE1, MCF2L, MSI2, CHD3, MLST8, NDUFAF3, DDC, ASH1L, PRMT1, CDKN2C, RANBP3, DNASE2, CLK2, COPZ1, ALG5, ASCC1, NIBAN2, GSE1, NEU1, ABR, PGP, BCAT2, DHX9, JUN, FRMD8, PPT2, VEGFB, EFNB3, MYT1, ZNRF2, NDUFB10, MIDN, FTH1, CNKSR3, PNPO, H2BC5, SEC11C, CRABP2, YPEL3, PSMB3, HOXD10, TFAP2A, BAZ1B, ZIC2, ADAM15, TUBA1C, PTMS, PRR14, TUBB2B, PTOV1, HSPBP1, CCT5, TEDC2, SIX1, NXPH4, S100A13, HOXB7, CHN2, RING1, TUBB4B, SCGN, DSN1, EPN1, NUP62, FTL, EMG1, MEF2D, TPI1, AURKB, BRICD5, NRM, HOXA10, SHC1, TNPO2, EHBP1L1, WASF2, HOXD9, GBA1, SP2, ELP5, STX1A, UBE2QL1, STIP1, CYTH2, TXNDC12, MDC1, CASD1, MDM2, SYVN1, UBC, TBC1D17, ZNF473, EFNA3, GANAB, HNRNPA1, ZBTB22, SPHK2, RPL41, RCAN1, UCP2, BKGD, MRPS18B, VRK3, TRAF4, CHMP2A, CCDC107, HMGN4, SYT4, LONP1, RPS18, DXO, SECISBP2, PBX2, REV3L, SH3BP4, SRSF2, MAN2B1, DLL3, ERF, TBC1D24, GGCT, ZSCAN31, U2AF2, MTX1, CIRBP, VPS52, ADIPOR1, HOOK2, YY1, NAIF1, PRR15L, ZNF48, IER2, RPS27, CRTC2, VLDLR, OGFOD2, DENND4B, HOXB4, MIPOL1, CIC, MICAL2, ISLR2, ALDOA, CMBL, NKX2-1, PPIH, NFIB, ST18, TAPBP, HOXD11, PLCB3, CS, PPP1R35, TLCD1, CALR, ORAI1, SLC39A1, CEP295, CENPB, CREB3L4, GPR162, ANAPC2, PUM3, TBL1XR1, KCNA1, SCNN1A, LIPE, NCOA3, RAB13, PHF12, H4C5, RANGRF, HOXA5, TOB1, FKBPL, INTS5, SP6, ZNF3, CDCA5, USP47, MYT1L, LZTS3, EXOSC8, ZNF532, TAF6, ILF2, COPS6, CTC1, CD2BP2, GPX4, EFHD2, STX5, SYT7, H2AC6, TNFSF13, SCRN2, RXRB, SOX4, TRAF7, ZNF581, PRCC, BTBD3, PIDD1, DARS1, CA11, BPHL, RAB3B, BRSK1, NAV2, EEIG1, MUC1, ARAP1, TRPT1, HDGF, SOX1, DLGAP4, LY6G5B, GTSE1, SCN3A, VPS51, PAGR1, FEN1, KRT8, SUSD6, HINT2, ENO2, COPS7B, MCM7, SEC14L1, HOXB9, MAVS, FARSA, TPRN, FXR2, NAA38, ATP5F1D, ZNF775, LRRC61, GATAD2B, POLR2L, FBL, TARDBP, ANAPC15, ARHGEF2
Column: mmc2.xlsx-3_ASCL1_high_subtype-Gene_Symbol

Genes (406): MAVS, CLIC1, ADIPOR1, ACADVL, NEMP1, ATP6V1G2, TRIR, CXXC5, YPEL3, THTPA, CTDNEP1, USP39, MLST8, IGFBPL1, NAA20, PDPK1, RAB34, HSPA1B, RAB26, UQCC3, ENO2, HOOK2, RPS5, S100PBP, HPCA, TRIO, BSCL2, MIDN, WDR74, NACC1, YARS1, HMGN4, TMEM223, NCOR2, EIF4A1, BCOR, DDX39B, STX5, GPRC5C, USP5, RPS27, TTYH2, TRAF7, HIRIP3, CORO2B, CBFA2T2, ATP6V0C, PRDX2, CTNNA1, AGPAT1, NAA38, SREBF1, TTC9C, ISG20L2, GPS2, HSPA1A, MDGA1, SRSF2, CA11, CFL1, BCL2L2-PABPN1, TMEM179B, HOXB7, INHBE, CFL2, E2F1, PRR14, ELP5, TOMM20, EIF5A, SDF2, CYB5D1, SCOC, ILF2, AHDC1, SPSB2, STX10, KPTN, TNRC18, TUT1, CHD3, RNF181, UBE2S, HEXIM1, CRABP2, CLSTN1, MAZ, C2orf68, RTBDN, SUSD6, TBC1D10B, MLF2, SLC39A1, SRSF1, GSE1, INSM1, TPI1, SNX11, CRTC2, TARBP1, IGF2BP3, EFNB3, CTPS1, ATP5F1B, NRXN1, ISOC2, RGS16, RNASEK, CABP7, SH2D2A, GABARAP, IRF2BPL, BACC1, STK16, LURAP1L, BTG2, MEF2D, FIZ1, FARSA, DEDD2, CDCA3, MTCL2, MCM2, PHC2, DLGAP4, PRMT2IP, NEUROD1, KIF22, H4C5, DOC2A, HSPBP1, NFIA, MEGF8, TUBA4A, HSD17B8, COPS7B, H4C11, PPP4C, PPP1R12C, KMT5C, FAF1, MRPL20, KLF13, ZMYND8, METTL25B, DLG4, BAZ2A, U2AF2, SLC3A2, DVL2, CYTH2, NXPH4, SEC61A1, TSPAN9, NAPA, RPL28, FRMD8, ABT1, WASF2, DHX8, EMG1, FOXG1, TPX2, SYNGR4, MRPL49, CHD2, ZBTB45, CHD4, EFTUD2, SLC27A5, IGSF8, DNAJB2, ZNF580, TMEM219, GADD45GIP1, FOXO6, DNASE2, PGP, MPDU1, SEZ6L2, DSN1, ZNF768, ZNF48, MATR3, ZNF581, RAI1, ZMAT5, NCSTN, GATAD2B, NUCLEOLIN, EDN2, TLCD3B, FAU, TRA2A, RTN4, WRAP53, LSM2, PDE6D, TMEM120B, MRPS23, PHB2, JMJD6, ECI1, PSMB5, RERE, MTRFR, DNPEP, ASPHD1, TP53I11, UBC, RNASEH2A, ATOH8, SHMT2, CALR, CDK2AP1, GPANK1, RAD23A, R3HDM2, SPEG, PANK2, NOP53, CERKL, PAGR1, MUS81, PTMA, SUPT6H, TP53, CHMP2A, CENPB, NFKBIL1, TNPO2, XKR7, CSNK2B, RPL18, CCNF, UQCR10, ID1, TGOLN2, TLCD1, KDM6B, DUSP16, PSMD9, ELAVL4, PDRG1, NAT14, ACIN1, CYB5R1, BRSK1, CIC, BLTP2, CCDC106, RNF11, NEURL4, EPN1, BCL2L2, HM13, TRIM28, TRAF4, RPL38, CCNL2, SPHK2, BICRA, MPHOSPH9, PBX2, MAT2A, PHF12, MAST1, RING1, BAG6, DHRS13, NECAB3, MTA2, LTBP3, BCAT2, CEP41, MYC, LENG8, S100A2, RASD1, TBC1D24, FNDC5, RNF5, DBP, SYT7, NHLH1, JUNB, NFIB, CREB3L4, PTMS, FAM174C, BCL2L1, ST18, KCTD13, C12orf57, SEC14L1, DDIT3, GLCE, VEZF1, FTL, CALM1, TEDC2, KMT2E, ZNF747, CDK5RAP3, JTB, ANKRD65, TM7SF2, PHF23, VAMP2, BLOC1S1, S100A4, PPP1R3E, KDELR1, SLC29A4, PCMTD1, UBE2M, TRMT1, ENO1, P3H3, DCAKD, COPA, H2BC12, POLR2A, RXRB, HOXB2, COPS7A, RPL23A, FXR2, BCL7A, ITGA7, KCTD2, S100A6, CDKN2C, H2BC5, METTL23, SPEN, ERF, ING4, C14orf93, ZBTB18, CIRBP, MVP, ATN1, DENND4B, NAB2, BCAR1, ARL4D, GGCX, AP5S1, FLOT2, REXO1, ALDH1B1, ALDOA, POMT2, CCDC167, TMEM145, ATP5F1D, DHPS, IER2, VARS1, PLCD3, PRCC, GSK3A, E2F3, S100A13, ANKRD18A, LMNA, CDKN1B, NAV1, GET3, MED31, SSBP3, GRWD1, MYT1L, GPR162, HNRNPUL2, PDE1C, FBRS, MGLL, GMPPA, HDGF, CUEDC1, SLC39A7, MBD6, DDX55, CHTOP, PPP1R17, INO80E, NEU1, MFSD11, MRPL24, ANP32A, MLLT10, SCRN2, MAML3, ID3, AMDHD2, VWA1, SCMH1, KLF16, NFIX, SOX4, TPM3, IRF2BP2, CDC25B, GSTZ1
Column: mmc2.xlsx-4_NEUROD1_high_subtype-Gene_Symbol

Genes (420): HOOK2, PTMA, IKZF5, SFXN3, IMP4, CTTN, PBX2, MUC1, SCYL1, MDM4, HOXA5, BOLA1, SLC35B2, FLAD1, FRMD8, KCNQ4, ACAP3, KMT2E, RNF167, CHD2, ELMO3, TLCD1, DENND4B, JAM3, NCAPD3, MLX, TMEM87A, SETD1B, SLC33A2, VAMP2, HSPA1A, TUBB2B, NEDD4L, IER2, DNAJB12, H4C5, HOXA10, C1orf159, ADAR, CXXC5, PPP1R14B, CPTP, AP4M1, DBP, SLC35B3, KIF22, SAMD10, VPS28, MTX1, POU2AF2, MEPCE, SLC39A11, PER1, UBE2M, HOXC11, SLC39A4, GFER, METTL25B, LZTS2, INTS5, BTG1, GFI1B, PCGF2, RAB34, MTA2, PPP1R35, HOXA3, CISD3, CASZ1, ZBTB45, ZNF581, TNRC18, VARS1, LRRC23, HMBS, NFE2L3, PPP1R10, CSNK1G3, CPT1A, SIK1, VEGFB, PLCB3, ACADVL, HMX2, HOXC9, ATP5F1D, ACTG1, CBX5, HNRNPA1, TMEM161B, TSPAN4, SHMT2, PNPLA2, ZMYND8, PSMB3, HOXC10, E2F4, CKS1B, ATF7IP, SOX9, MRPL43, MEF2D, MLLT10, TSEN34, TNFRSF25, FKBP2, REEP5, RGL1, HOXC4, C2CD2L, RAB13, ENO3, CDKAL1, UQCRHL, H1-2, PPOX, SMYD2, COASY, ZNF598, DCP2, IRAG2, GABPB2, CIC, PLEKHG5, TENM4, COPS6, ATN1, SLC25A22, PIK3C2B, TRA2A, PROX1, DNAJC4, WDR46, CYC1, SLC25A11, U2AF2, MLLT11, KRTCAP2, NDUFB10, BRD2, TONSL, GPANK1, TUT1, PBXIP1, PSMC3IP, IRF2BPL, BAG6, CTDNEP1, MCM7, ARID1A, FAM174C, ACADSB, PAGR1, PAF1, ELP5, WDR90, CSNK2B, SLC3A2, MIDN, DVL2, ATXN7L3, PRDX5, CLDN7, KIF1C, DAXX, DDIT4, TBL1XR1, TARBP1, RPS9, PEX14, EFNA4, RPL23A, WDR74, BAD, SYVN1, PFN1, COXFA4L2, UQCC3, RGS13, POU2F3, PIDD1, NR2F2, ESPN, GPAA1, ARRDC3, SRSF2, CIRBP, TUBD1, PHF23, THBS3, PPP1R16A, LRP5, FTSJ3, H2BC12, NDUFS3, SMUG1, ASCL2, TAMALIN, GABARAP, VMP1, ENO2, ID1, RHOT2, PSMG4, RPS24, PNKP, TMEM258, NR4A1, ELF3, ATG101, HMX3, MFSD11, AURKB, TEDC2, PCBP1, PFDN6, GRAMD1B, TRMT112, JUNB, PTPN18, ZBTB7B, PMVK, AKT1S1, HNRNPF, LRRC14, VMA22, ZC3H4, B3GAT3, STX10, IDH2, ALKAL1, METTL23, ZBTB22, CAMTA2, PPP6R3, SMARCD2, PTPN6, B4GALT3, UBTF, GSE1, MAT2A, PTRH2, ANKRD13D, PRPF6, PTGR3, EYA2, HSPA8, EML3, TBC1D24, ZNF580, PYGO2, RPS2, AGRN, SOX4, RASD2, HSF4, ANKRD40, HOXA9, CDC42SE1, HOXC6, NFKBIE, GTF3C5, CHORDC1, HSP90AB1, H4C11, C8orf82, PRDX2, NECAB3, JMJD6, MAF1, TRIM2, ANXA1, RAPGEF5, RPL18, GANC, AP5S1, UCKL1, PTPMT1, TMEM160, TRIM46, SEC14L1, SHARPIN, ZNF512B, FAT3, RNASEH2A, STUB1, ATP6V0C, SPEN, ID3, SHC1, CDC25B, HM13, EFNA3, SLC29A1, UBXN1, MBOAT7, DPAGT1, MDC1, PA2G4, MRPS21, COX20, VPS51, CHMP2A, CIART, FADS1, DIDO1, POLR2L, FRG1, RASSF6, CHN2, HEXIM1, AGPAT1, ZNF3, CENPB, PHB2, ZNF710, PPP4C, FEN1, RECQL4, MRPS18B, SPHK2, MLLT6, RPS27, IRF2BP2, GANAB, SSH3, TRIM28, ATAT1, GID8, MED29, SPAG7, NAGLU, TUBB, CBX3, CRTC2, MCM5, USP21, ALDOA, TFAP2A, C12orf57, H2AX, KBTBD4, ISG20L2, DLG4, MRPL49, MATCAP1, CREB3L4, NXPH4, UFC1, ZNF608, MRGBP, ESRRA, PLA2G4A, RGL2, CPSF1, FADS2, RPS18, CPVL, TMEM107, BUB3, GPR137, COL9A3, STX5, LRATD2, ZFHX3, H2BC5, JMJD8, E2F1, SLC39A1, OGFR, TLCD5, ANO6, TBC1D17, AZGP1, NCOA3, KRT8, TM7SF2, JTB, CELF1, CCDC106, RNF5, PSMC5, TMUB2, HNRNPU, TBL3, EXOSC4, MRPL24, ST18, HDGF, COLGALT2, E2F2, ESYT1, VPS52, EMG1, RPL41, HNRNPA2B1, ZNF217, HSPA1B, LSM2, INTS11, DHX37, RPLP2, TAPBP, TRPT1, FAU, IGF2BP3, CD151, NOL3, NUDT22, CSKMT, ZMIZ1, PUSL1, MAZ, PLEKHG2, APH1A, BCOR, ADAM15, TAF6L, UBC, LUC7L3
Column: mmc2.xlsx-5_POU2F3_high_subtype-Gene_Symbol

Genes (488): FLOT2, OTP, ABRACL, FTH1, KCNK10, PRTG, MED29, PYGB, NUP54, PPP1R1B, STMN2, GPNMB, RNASET2, NFIC, RGS14, EBF2, FAM50B, ADORA1, OSBPL8, SELENOT, LIN7A, MUC1, GBF1, CLSTN2, MNAT1, ABCC1, ZBTB7B, BTBD2, CD276, SLCO5A1, FOXN3, ELOVL4, DDRGK1, REEP3, SPOCK1, FAT1, DNER, SLC35F1, LRCH2, PRSS37, TMOD2, GPC2, PGBD5, ZNF440, SYTL1, EMC6, CD164, NACC1, PRMT6, SULF2, BBS4, NUDT2, DOT1L, CRYAB, EXTL2, ZFHX3, ARHGEF6, KIAA2013, SDF4, MORN4, KLHL15, C19orf12, KLF7, SP8, KCNMB2, ARL2BP, ALDH7A1, CMTM3, NR0B1, XPR1, MAN2B2, GLRX, PCDH9, TET1, ANXA2, KITLG, RNF11, RANBP6, PKP2, DNAJC22, ASIC1, PLEKHG5, CYYR1, SIGMAR1, TRAK2, LEF1, ETS1, APBA2, NAA30, TRIM29, DNAJC3, SLC44A3, MMP24OS, PRKX, CCNE1, NTN4, GRAMD1B, GAS2L3, NMNAT2, SLC18B1, TNFRSF1A, FBP1, MOAP1, H2BC9, TMSB4X, SLC16A3, SLC6A9, STEAP3, MEF2C, KIF5A, PMAIP1, POMGNT1, SLC39A14, EFEMP1, IRX3, RAC1, RAPGEF1, PMM1, LURAP1L, LUZP1, ERC2, MIB1, JOSD1, GOLM1, ASPM, EFR3A, ENSA, GPAT4, DUSP10, NTNG1, GATA2, ARHGAP24, ARMC9, LAT2, C1orf210, SLC6A17, ATXN3, MVD, KBTBD2, LRP8, MAPK11, AHNAK, ISOC1, NBN, LSM6, NOAZFP, TLK2, B3GNT2, KLF13, SOX21, WARS1, ELMO1, DDR1, SUSD4, PNPO, PDCD4, SLC67A2, MDK, ITGA9, LRRC37B, PAFAH1B2, ERBIN, PPARA, KDM1A, TCTN2, SCML1, ZMAT3, ITGA3, RHOD, PBK, NCOA3, DEGS1, ZBTB38, TESK1, DCBLD2, MEIS2, ANGPTL2, DDAH2, VPS36, TMEM62, ZFP30, CPEB4, TRMU, IRAK1, CELSR1, EPHB1, BPNT2, SLC23A2, RUNDC3A, B4GALT6, NID1, CBLN2, SLC25A44, NRAS, ARNT, CMTM4, LNPEP, IGSF3, BECN1, TRIM45, GLTP, ZBTB18, EDEM1, ATP8A1, SPIRE2, STX12, CHODL, STC1, ZNF41, PRKAB2, CPM, FRAT2, TMEM216, LRRC8B, NCALD, CBS, RIMS4, GCNT2, E2F7, ROGDI, ANKRD65, SNW1, EIF2S3, HOOK1, SEH1L, EXTL3, INSYN2A, ANKRD46, GNL3L, KIAA1191, NOL4, KCNH7, KCNK1, SDK1, PHF21B, FZD8, MYL6, CREB5, NENF, PIK3R1, HIPK3, TTC39A, CCDC88C, SCARB2, DIP2C, ERBB4, SMAD5, SGMS1, SFT2D3, SPAST, IL27RA, CRABP1, LINGO1, GLE1, TUSC1, ARRB1, GNAO1, TLE5, TMEFF2, CHPT1, POGLUT1, TBL1X, PAK2, PEX6, STAG1, ZNF449, MRAS, ENOX1, MBTPS2, DPP10, ENOX2, DCC, TBL1XR1, ITPK1, NME4, PTPRK, TMPRSS6, PTBP2, CDV3, PLEKHA8, FEZF1, YIPF6, EPAS1, SIGLEC15, BACH2, IFT56, DOK6, TGOLN2, PPFIBP1, NAV2, HOXD4, PHF5A, KCNH6, AHNAK2, PPEF1, ACAD10, SRSF6, SELENOI, C1QTNF1, CBR4, HS3ST3B1, RCC1L, ATP11B, FSCN1, PIERCE1, NFIB, FAM3C, TGFBR1, CCDC92, ZSWIM4, ADISSP, ZBTB41, SERPINE2, ENC1, HSPA13, C21orf91, ZC3H8, PGS1, RAP1GAP, FDPS, KCNB1, RBL2, VAPB, TLE4, BET1, MBOAT1, EIF4EBP2, DPH3, TMEM270, KDSR, SEZ6L, CAVIN4, CSF1, PI4K2B, S1PR2, PODXL2, GXYLT1, HOXA4, TANC1, VWA5B2, RAB5C, NR4A2, CTDSPL, TAP2, PNRC2, BICD2, USP12, MLEC, FAM219A, SAMD9, INSRR, NEDD4, PIP4P2, NALF1, EBF1, SELENBP1, TMEM147, ABR, TMEM141, BSPRY, RASA4, MISP, DCAF16, CERK, OTUD4, TAAR1, MVK, CDS2, TMEM219, DR1, PSPN, SIK1, TCF3, EFNB2, ST8SIA2, NRBP1, SKA2, ZFP36L1, MYH9, ODF2L, RAB3IP, STK26, ALG10B, TNKS2, SLC35A1, USP53, GNPTAB, TSPAN7, FZD7, RRAGC, LPAR1, COMMD10, MED12L, FAR2, TFAM, SPTSSA, SPIN4, PRKCH, XRN1, SAMD8, ARID4A, KHDRBS3, GPR153, FHDC1, LIMK1, UEVLD, MFSD6, KLHDC10, ITGAV, SCN1B, CCDC102B, CCDC47, COL14A1, CD47, ADGRG1, CLSTN1, CDC50A, RNF182, FOXC1, ARPP19, DRD2, NRARP, BLOC1S6, ARL5B, CCN2, SEC14L1, PRKD1, MBNL1, LAMP1, IDO1, SCRT1, DCP2, GNAI1, UMPS, CDC42, SEPHS2, ETV1, MPZL3, TFAP2A, CER1, FAM78A, GALR1, PPTC7, ZNF664, PURB, IL15RA, CRACDL, ENTPD3, GRB10, SLF1, GALNT7, DBR1, BOK, TRIM14, GPR176, MVB12B, RASGRP1, AK4, RPUSD1, SECTM1, TRHDE, PARP12, CYB5R3, ECI1, TTC33, ITPKB, ZDBF2, RSAD2, DNAJC30, PIPOX, MIDN, REXO2, MYB, NRBP2, ARAP2, STARD7, WASF3, CDS1, PDXK, NKAIN1, ANP32E, SBK1, RALGPS2, SINHCAF, PPIP5K2, ROCK2, ZFTA, SMO
Column: mmc6.xlsx-DEG_ASCL1_KD_unique-GeneSymbol
Caption: See also **Table S5**  Table S5. RNA-seq from NCI-H2107 cells with control siNT, siASCL1 or combined siASCL1; siNKX2-1; siPROX1 (3TF), related to Figure 4E

Paper: PMC8384902 (part 1 of 5)
